Paper: PMC10681892
Gene lists read by software from the paper's tables and supplementary files (Rummagene). Names were converted to human gene symbols, whatever the organism studied; row order is not kept.

Column: 41375_2023_2047_MOESM1_ESM.docx-0-Gene
Caption: sequencing (NGS) of common myeloid drivers were reviewed where available (see also Supplementary Table **1**)  Supplementary tables
Genes (11): ASXL1 BCOR CALR CUX1 DNMT3A EP300 EZH2 MPL NF1 NRAS TET2

Column: 41375_2023_2047_MOESM1_ESM.docx-0-Gene_1
Caption: sequencing (NGS) of common myeloid drivers were reviewed where available (see also Supplementary Table **1**)  Supplementary tables
Genes (7): CBL DNMT3A ETV6 SBDS SRSF2 TET2 U2AF1
